Gene lists read by software from the paper's tables and supplementary files (Rummagene). Names were converted to human gene symbols, whatever the organism studied; row order is not kept.

Genes (163): WRAP53, DPCD, TRAPPC6A, ZRSR2, SHISA4, EMG1, NBDY, DNPH1, MICOS10, RPS15, ENDOV, RPS19, PLAAT4, TMEM141, PA2G4, CDPF1, LSM4, TUBB2A, HLA-DMA, FBL, LRRC23, MRTO4, MRPS26, LIN7B, GAMT, HPF1, RPL23A, VCF2, BATF3, PSMG1, PNPLA4, MICOS13, UQCC5, SDHAF1, PCSK1N, CHRNB1, LYRM9, TMEM238, THAP7, RASSF7, RPL10, NHLRC4, RPS16, VPREB3, CNIH3, LSM7, ITLN1, PABPC3, NDUFB8, NPM3, RPS28, NT5C3B, RPL36, POLR3K, CD79B, PDCL3, ZNF653, TMEM256, RPLP0, REXO2, MZT2A, MRPL57, RP9, MZT2B, RPL14, RGCC, NUDT2, KLC3, WDR70, IFT43, CLMB, RPL12, EIF2B3, CCNQ, SERPINF2, CCDC167, RPL32, PLVAP, RPL10A, LYRM4, RPLP2, PTPMT1, THG1L, RAB33A, LGALS2, MARCKSL1, RPL27A, PIP5KL1, PPOX, RPL3, SPNS3, GCAT, RPL38, RPL8, COPRS, FAHD1, RPL37A, RPS12, LOC102724023, RPS26, BOLA1, POLR2H, SELENOM, GPX7, CRIP1, TMPRSS9, BOLA3, HBZ, SLC25A26, RPS2, NXT1, TRAPPC2B, MTLN, HSCB, MMAB, LTB, RPS4X, NOP53, RPL19, ORMDL3, CCDC106, KRT10, NDUFC2, CLC, RPS3, RPS10, MTRES1, CNFN, WDR74, TMEM134, RPL18A, NMB, SNX22, NAALADL1, RPS11, VMO1, PNOC, CBY1, COMMD3, MRPL9, RPL29, DYRK4, ALDOC, RPS8, TMEM191C, SMDT1, TCEAL4, RPLP1, RACK1, CYB5A, RPS5, C1orf50, BOLA2B, UQCC2, C12orf57, LRRC75A, RPL18, RPL13A, TM7SF2, RPL13, PRADC1, FUOM, SDHAF4
Column: Table_1.xlsx-Sheet1-midnightblue

Genes (52): NT5M, CLIP2, GFI1B, VWF, CPNE5, TGFB1I1, MGLL, TSPAN33, GNAZ, LRRC59, PDLIM1, HK1, CDKN1A, KIFC3, TMEM40, CMTM5, CTTN, GP1BA, SMIM5, PDGFA, SPOCD1, CD151, SAMD14, CLU, MAP1A, PCYT1B, ALOX12, MYL9, ANKRD9, TREML1, BEX3, GP6, GAS2L1, LMNA, MISP3, FAH, ITGB5, PTCRA, NRGN, TAL1, SMOX, PEAR1, ITGA2B, PARVB, ABCC3, GP9, PF4, EGFL7, ITGB3, F2RL3, MGAT4B, TSPAN9
Column: Table_1.xlsx-Sheet1-organ

Genes (788): ARL13B, TMEM123, TMX3, DLG1, SLC25A46, PEX1, GOPC, MIER3, SOCS4, FAM76B, ZFX, ESCO1, SMG1, SEC24A, ZNF674, ZNF66, SIRT1, ARHGAP5, RB1, ZRANB2, ZC3H11A, LY75, MAN1A2, CLIP4, ZNF708, RBL2, LNX2, BBS10, HDIP1, AP4E1, THAP12, ZNF782, ZNF28, WDR7, CHD9, SRP9, UBN2, BIRC6, ACADM, LRRC34, ATAD1, SMC6, ZNF451, SYNE3, METAP1, SCRN3, TRAM1, TMEM106B, LEMD3, TMED5, ANKMY2, NEMF, ELMOD2, HERC1, CCDC82, ZNF680, LRIF1, VBP1, ARID5B, TCF20, TCF4, SLC11A2, UBTD2, MIGA1, UTP23, UHRF2, SNX4, RBM43, HMGB1, TRIM37, SMIM15, BLM, ZBTB43, ADD3, MIB1, DMTF1, SRFBP1, LRP12, TMOD2, MAN2A1, C3orf38, TTC33, CREBZF, ATAD2B, CLOCK, AHR, ZNF417, SDE2, PEAK1, ATP11C, ZNRF2, RNF6, ANKIB1, ZNF43, ATE1, OGT, HAUS6, OGFRL1, GTF2E1, EEA1, RNF19A, PRDM10, USP6NL, ZNF292, REV3L, EMC2, ARGLU1, ASH1L, PARP11, ZNF699, RPS6KA5, SELENOI, HSPA13, PHC3, XYLT1, SEPSECS, MAB21L3, KNTC1, FNIP2, RAB11FIP2, FAM149B1, PEX2, IBTK, PRP4K, COPS2, CPNE8, ASCC3, TWF1, CASP3, MYNN, DENND1B, KRR1, CEP83, NAA16, ZNF765, PRRC1, SLC25A30, HAT1, SLC5A3, ZNF431, SYNE2, ZNF888, DNAJB4, CUBN, STAM, ZHX1, ETNK1, SYNJ1, NRAS, RANBP6, NCOA7, SUZ12, UCHL5, ZEB1, ARAP2, FRYL, SCOC, IFT81, LMAN1, ZSCAN29, RABL3, ZNF845, KAT6B, YTHDC2, CEBPZ, PUS7L, UFM1, ZNF484, ZNF189, USP37, CCDC112, RNGTT, SLFN11, STARD4, C2orf69, HMGCS1, RAD51AP1, ZNF654, ZNF436, CRACR2A, NAT1, GTPBP10, FARP1, VRK2, STARD3NL, SIKE1, FAM111A, ZNF615, RPE, CEP20, SELENOF, TBCEL, CNIH1, ITGAV, CNOT6L, WDR35, ACBD5, TBCK, CDC7, SPICE1, ZC3H6, ZNF322, MLLT10, AP1AR, ZMYM5, CEPT1, LTN1, TTBK2, VPS13A, PCMTD2, DIPK2A, SANBR, TBC1D8B, BRCC3, TRMT10A, RBM12B, ARFGEF2, SYNJ2, SNX30, ANKRA2, PUS10, CUL5, DHX33, MFAP3, KIAA0753, CCSER2, SDHD, TRPM7, PKD2, IMPACT, MOB1B, PRMT9, ATXN7, PIP5K1A, CASK, L3MBTL3, NMD3, ZNF75D, FPGT, SECISBP2L, TMF1, SPIN1, CSRNP2, UBR1, TOGARAM1, LRCH1, SHLD2, ARRDC3, STK26, AMY2B, SEMA3C, RNFT1, GOLIM4, MAPK8, SESN3, BAG4, UTRN, ITGB1, ETFRF1, AKAP9, VPS50, ATG2B, NBPF19, RNF138, PCMTD1, MYCBP2, TMX1, TRDMT1, OTUD6B, RALGPS2, ERCC6L2, DNAJB14, ZBED5, JRKL, ZMAT1, NKAPD1, PHTF2, VAMP4, SRGAP2C, CEP44, ZBTB1, CRBN, PLAG1, FSD1L, CTDSPL2, LMBRD2, ZBTB11, ZNF254, MREG, CLHC1, HELB, MIS18BP1, RLF, STT3B, AK9, TXNDC9, SC5D, LIG4, REV1, DDX21, ATP2B1, ZNF430, PRKCI, MED23, C5orf24, CD84, ATP13A3, WDR11, GPR65, ZNF737, CCDC30, HS2ST1, ZMYM6, FANCB, DEK, DBT, RAD50, PTBP2, PRKAB2, SGO2, TRIM23, MAPK6, SLC10A7, CHD1, DENND6A, NBPF12, ZNF507, CSNK1G3, DYNLT3, ERCC4, KRIT1, RUNX2, SATB1, ARHGAP12, ZFC3H1, POLK, USPL1, EBLN2, RIF1, ZNF367, UACA, MTRR, PMAIP1, TFAM, ZBED6, IKZF5, LARP4, SINHCAF, LYSMD3, METTL14, POLR3G, HEATR3, CEP85L, EPM2AIP1, ZBTB6, ARL5B, GLCCI1, AFF4, PTPN11, C21orf91, LCORL, DENND4A, ATAD2, FBXO30, NKTR, ZNF182, TSC1, RAP2A, TRAPPC13, ZMYM4, CCDC88A, SLC38A9, ORMDL1, MGAT4A, RIMKLB, ATP7A, ZBTB26, ZNF627, TMEM64, CLDN12, ZNF107, ARL5A, FBXO48, PIKFYVE, PIGF, NRIP1, GTF3C3, METTL4, ZNF25, CAPN7, CDKN2AIP, SRSF11, HEATR5A, ZNF623, CASP8AP2, GLS, LRRC58, CNST, RBM41, NPHP3, CD226, OCRL, ODR4, ANGEL2, NDUFAF7, FRS2, CEP135, QSER1, PGM3, TXLNB, ZBTB33, PRMT3, PDE3B, GOLGA4, ZNF624, CDC42BPA, ITPR1, EHBP1, GIMAP2, PHIP, BRWD1, ZCCHC10, PIK3R1, ZNF644, EFCAB7, ALG11, USP1, ZNF597, AGL, DMXL1, TAF2, SLC25A24, LARP1B, GK5, PIGA, KCTD9, HIGD1A, POT1, FYTTD1, CENPC, SYNE1, FAM20B, POLI, CCDC18, PNISR, DHX36, PTAR1, RBAK, LATS1, AIDA, ZNF184, SLC39A6, TVP23B, SLC30A1, DENND4C, MTDH, TXNDC16, CCDC191, ZBTB20, AP5M1, OBI1, TUT4, ANKRD50, BBS7, KLHL20, BARD1, SLC15A2, HECTD4, ZNF700, SLFN12, SLC35A1, ATXN1L, CCNC, ZNF799, TNKS2, TMEM168, ZNF841, DIP2A, MASTL, ZNF326, RO60, CEP57, ZNF197, COG6, NUDT21, SLC23A2, LUC7L2, ANP32E, CEP120, TSC22D2, RIC1, EIF4A2, PRPF18, MTERF1, RBM27, CEP152, PYROXD1, DPM1, MOSPD1, PANK3, PARG, RAPGEF6, UFL1, LCLAT1, PLCL1, DHFR2, FMR1, SOS1, ZCCHC14, NHLRC2, DDI2, SLC9A6, GMFB, HEATR5B, PM20D2, ERAP1, GOLGA8R, NXT2, CLCN3, MTREX, ANKRD49, CCNJ, SMC4, TMPO, ATOSA, PSMC6, BPNT2, RCBTB1, ZFP69B, TMED7, ZUP1, ZNF280D, MAML2, TIA1, ALS2, ZNF236, FOXO1, MOSMO, ETV3, SMC5, ATP2A2, AP1S2, KTN1, HDGFL3, EFR3A, CCNT2, NAPB, ATP8A1, PDCD10, RYK, SCAMP1, ATP10D, TASOR, LNPEP, PIK3C2A, DNA2, RECQL, ZNF776, PHACTR2, ABCD3, EXOC5, IFT88, ZNF808, YAF2, MASP2, ALCAM, ABCA5, AMMECR1, ODF2L, AASDH, KANSL1L, CEP192, CYSLTR1, BBX, RDX, CDC37L1, RPAP2, ZNF440, KCTD3, NFYB, VPS54, ZNF273, MBNL1, ZNF81, GABPA, NEDD1, PPM1L, ERCC6, ZNF441, MIS12, NUS1, CCSAP, FAM241A, CLDND1, RUFY2, ZNF518A, ZNF12, PIGK, RELCH, SENP7, SERINC5, ZNF738, KIF20B, FEM1B, VPS36, NNT, MYSM1, SUCO, IMPA1, ZBTB38, BMPR2, VPS13B, EIF4E, FMO5, UBL3, SLC35D1, RBM44, UHMK1, CEP43, GNPTAB, HPS5, TNRC6A, CAPRIN2, PDK1, C6orf120, RINT1, ZNF616, DNAJC16, TFEC, WASL, LNPK, MOB4, SOCS5, MINDY3, KLHL28, HLTF, ZNF432, DAAM1, ERMP1, ZSCAN30, ZNF714, MED21, BMI1, SAR1B, MMS22L, RASA1, BRCA2, UBE2E1, CDK17, KRABD5, TTC14, UBA6, C2CD5, LRRC8B, TGDS, GIN1, GXYLT1, ORC3, CILK1, ZBTB21, DESI2, DCK, GSAP, LIN7C, XPO7, IL6ST, ZNF852, PLEKHA3, PALS1, NEDD4, ZNF180, SPRTN, HCFC2, CCP110, GOLT1B, ESF1, PCNX4, CCDC146, LRRC40, G2E3, RFX3, KLHL27, ZNF449, FERRY3, MBTD1, PAXBP1, BTAF1, ZFAND4, ZNF136, ZNF468, MACF1, SGK3, ZNF45, HYCC1, ANKHD1, WDR19, FER, PIBF1, THAP5, TENT4B, TMEM68, PKN2, OXR1, BDP1, CSPP1, TTN, TAF1, PSME4, KLHL15, PTPN22, PDE4B, ELK3, ERO1B, HSP90AA1, AHCYL2, ZNF780A, GCC2, MORC3, ANKRD12, STRN3, EEIG2, REEP3, PPIP5K2, B3GAT2, CEP295, NHLRC3, MANEA, PPWD1, MINDY2, USP16, FASTKD1, ATRX, INTS6L, CEP162, LEPR, GFPT1, PDP1, HAUS3, SACM1L, BLOC1S6, TIGD7, ZNF460, PAXIP1, ZBTB35, MAP4K5, SLC35F5, PRKD3, GPR75, BIRC2, CHORDC1, MFSD8, PAQR3, AASDHPPT, SLC19A2, ZC3H15, CCNG1, ZNF770, USP53, NR2C2, TAF13, PPIG, GPATCH11, ZNF493, SMAD5, ZNF92, ZNF100, SLC33A1, SASS6, ATF2, NAA15, WDR5B, SNX16, DNAJB9, DPY19L1, RNF14, FAM199X, LARP7, TSPYL4, LRP6, SLC30A9, ABRAXAS1, MARCHF1, SEPTIN11, CRYBG3, ZNF721, ATL2, PGM2L1, TAF1D
Column: Table_1.xlsx-Sheet1-purple

Genes (76): SLC3A2, ISG20, TCN2, STAC3, IL15RA, ISG15, SLC39A7, FSTL3, SEC61A1, TYMP, C1QC, METTL25B, IRF7, IFI35, IRF5, UNC93B1, CALR, CBR1, EXOC3L1, GAS6, FXYD6, SOCS1, TRIM7, BAK1, LRMDA, TIMM10, MARCO, MT1F, STOML1, LILRB4, ASGR2, DRAP1, PSME2, ANXA2, SMCO4, CES1, IL12RB1, CTIF, CNP, PML, MDK, DNASE2, C1QB, GLMP, TOR3A, BST2, NFKBIE, MT2A, C1QA, ST14, PDE1B, KLHDC7B, HEXD, PARP10, VAMP5, ASPHD2, FCN1, SIGLEC16, LGALS9, NIBAN2, CLPTM1L, STAB1, SLC27A3, CIMAP1B, LY6E, RRBP1, TMEM150B, BLVRA, KPTN, P2RX4, EMC9, LGALS3BP, REC8, SLC49A3, ADAP2, DDOST
Column: Table_1.xlsx-Sheet1-royalblue

Genes (720): RAP1GAP, POTEE, COL7A1, IL27, KCNS1, TMEM70, SYN2, TNFRSF12A, TARM1, FAM20A, PPARG, RAB13, KLHDC8A, MCEMP1, IL4R, PTPRN2, ITPKC, C10orf105, RGS6, ECHDC3, LINGO3, CAMKK1, SLC22A1, ZBED1, FAM228B, PEAK3, KIF3C, SCCPDH, CNIH2, COL9A3, OPLAH, FLOT1, RCVRN, LYG1, TM9SF1, MSRB2, INSR, TLR9, EIF2AK1, SH3TC2, ENDOD1, CEBPD, APOL2, ATP1B2, ST7, S100A6, GARIN1A, SVBP, PI3, SIRPB1, PPP1R15A, BRI3, RPH3AL, CXCL1, FFAR2, CD177, RNASE6, SLA2, MYO7B, CAMP, MAFF, ITGAD, FCGR2A, TMEM120A, JAM3, UPB1, ADAMTS2, FCGR2B, RMI2, SOCS3, FFAR3, ZMAT2, HPN, MXD3, QSOX1, FAM110B, CRISP3, PTGS1, SLC24A3, NHLH1, DEFA4, MYADM, RETN, ATG9A, OSCAR, ICAM1, ABLIM3, ALPL, TECPR2, RGL3, YWHAH, ACTA2, C4BPA, TPM1, TRIM58, RNASE3, SEMA6B, ZDHHC19, GNG5, FES, CYBC1, EPHB4, TRPM2, UQCRHL, PLB1, SLC2A1, TREM1, C1R, SULT1A1, GDPD3, QTGAL, LILRA5, C1orf162, ATOSB, S100Z, TMEM81, NATD1, GRINA, TFPI, CFAP45, SLC25A37, DDAH2, CALD1, SDCBP2, CYP27A1, NDST1, MAFG, ICA1, UPP1, CEACAM3, TMEM140, SMPDL3B, UBE2C, GLT1D1, KIAA0319L, IL10RB, DAAM2, MYH11, CATIP, COL18A1, THBS1, SLC51A, PTX3, CTDP1, GYG1, NDUFB6, COL9A2, ECE1, PARD3, SLC26A6, ZNF319, STON2, ZFAT, CPM, RHBDF2, MARCHF8, TOMM40L, ELOVL3, CD82, FGGY, G0S2, LOXL1, CBS, FNTB, HYAL2, IDNK, APMAP, REPS2, SLC5A9, RSU1, GRAMD1A, S100A12, DHRSX, ITGA7, SLC25A34, TMT1B, CSTA, GMFG, FURIN, S100A9, S100P, GFOD2, SLC9A1, TSLIG1, CHI3L1, PLAU, MPL, JAZF1, MAP2K3, ADRA2A, APOBEC3B, ELAPOR1, RIPOR3, FPR1, C1orf198, SH3RF3, SMARCD3, POMP, SMIM26, LOXL3, LRWD1, KNSTRN, NFE2, CPT1A, FOLR3, LMTK1, CCDC17, MYLK, DRC1, IER2, PAM16, CETP, CHST13, CD9, SCN1B, COQ2, MPP1, H2BC11, E2F1, CXCL16, TREML2, PPM1N, TBKBP1, RBCK1, BCL3, PIM3, FLOT2, CXCR1, GADD45A, OSM, CEACAM21, ABCC6, H2BC9, FSTL4, STIMATE, ARL8A, PLOD1, LAPTM4B, CKLF, PROS1, PPBP, FLT1, MAOA, RAB43, DGAT2, CARS2, MBOAT7, SESN2, FAM209B, NTSR1, ADGRE1, CLEC1B, ASPRV1, ADM, POR, SLCO4A1, ARHGEF40, MMP8, VWA5A, RAB5IF, RARA, KCND1, SYTL4, SLC16A3, STXBP2, MGST1, TMIGD3, ST6GALNAC2, TNFRSF10C, S100A8, CSF3R, SLC19A1, P2RX1, CD1D, LTF, SLPI, SLC22A14, HPD, RAB20, TNNT3, AP1M2, GBA1, CEBPA, SELP, ST3GAL4, IMPA2, SPI1, CHKA, CYSTM1, GHRL, MEIS1, ANKRD55, ADGRE2, HYAL1, PLIN5, SMAP2, GAS7, PRTN3, POLB, ZC3H12A, LRFN1, VEPH1, IFITM2, CAT, ARHGAP9, SIGLEC14, ARSD, SCNN1A, HSPA1B, CLTCL1, GRB10, MAFB, ADCY4, CHIT1, ANO10, ALOX15B, ATP2C2, CDK5RAP2, JUNB, LIMK1, MKRN1, BPI, ARMH2, PSMC3IP, KCNE5, TMEM121B, IFITM1, SEMA3B, CRABP2, NOL3, FLVCR2, LRG1, PLIN4, SIAH2, KCNMA1, PGD, RPH3A, PPM1M, ROPN1L, DOK3, PADI2, SH3PXD2B, RELL1, GALNT2, NCF4, VSIG10, SBNO2, SRP14, RAB3A, NLGN3, SPARC, WLS, CREG1, DUSP3, LETM2, PTGES, SLC43A2, MS4A4A, ULK1, ARAP3, ITIH4, LILRB3, SF3B6, VPS9D1, CHRNA10, SLC6A12, VIL1, CORO2A, IGFBP7, INHBB, C1orf116, CCNJL, FHL1, MTHFS, NECAB2, AGTRAP, NRN1, XK, TFEB, BEND7, NECTIN2, DHRS13, TESMIN, DHRS12, SERPINB1, MMP25, SOFU1, EMILIN2, CPNE2, MYBPC3, RFLNB, HCAR2, LTB4R, TP53I3, ZNF467, TMEM273, TMEM91, REM2, FCER1G, SULF2, RDH5, CEACAM8, BMP6, FAM114A1, OLAH, PER1, INKA2, ZFAND2A, PLBD1, ITGAM, SLC24A4, NOCT, GSTO2, AP3B2, TMEM164, LRRC42, CDKN2B, CHRNA2, GSTO1, SEC14L5, MAPRE3, LCN2, FGF13, SPATC1, PCBP3, IL1R2, SH3BP5L, LPAR2, PLXNB3, DAPK2, ADGRE3, RAB24, NR6A1, CASTOR2, CEACAM4, TMEM45B, H3-5, PINK1, VSIG4, PAQR6, LILRB5, APBB3, SERPINE1, CDA, TOM1, SIGLEC10, GADD45B, ALOX5AP, SERPINA1, NQO2, CFAP92, PIM2, MXI1, PDLIM7, SLIT1, MGST2, CRACDL, STARD10, MPZ, NOP10, HP, SOX6, GGH, IFITM3, CA2, SRXN1, GNMT, TNFSF14, C4A, GPR84, H4C4, RNASET2, HRH2, IFT20, CDH26, PHC2, OTX1, MPIG6B, FAM174A, TMC4, AGER, CA1, SLC11A1, SAP30, TCN1, CTNNAL1, GLIS2, C1orf226, CEACAM6, BLOC1S1, SH3BGRL2, ADIPOR1, ZNF385D, HK3, TYROBP, SMIM3, NOMO3, INSL3, C3AR1, ADAMTSL4, ERGIC1, CEP295NL, SECTM1, MSRB1, PGLYRP1, ATP6V0E1, C9orf40, SUPT4H1, AGPAT1, HSPA6, RHOB, NT5DC4, PYGL, TZMP1, EBPL, SNX3, TMEM216, CTDSPL, MARCHF3, GNG11, ARID5A, CCDC13, RALB, BICDL2, RNASE1, KDM6B, ORM1, ATP6V1D, P4HA2, INSC, PLIN3, B3GNT9, CD163, PLXNA2, LDHA, ING2, PSMB9, TMEM38A, HLX, ZSWIM3, BASP1, PABPC1L, FZD5, MILR1, BIK, H2AC11, IRAG1, SPACA6, MICAL2, SLC22A4, ACP6, SPINK8, AKR1C1, TSEN34, EFCAB12, NUDT5, H2BC6, JMJD6, STK16, LAMTOR5, IRF2BPL, MTIF3, PPCDC, PYGM, LRPAP1, ROM1, OPRL1, PLIN2, ADAM8, ANPEP, H3C10, FHL2, KIR2DL4, RTN2, CKAP4, GM2A, SLC68A1, RHOG, PGRMC1, RSPH14, CCNA1, OLFM4, DDIT4, U2AF1, SELENOK, ATP8B3, FAAP24, FAM209A, ITGB4, PIM1, DHX34, SHKBP1, CST7, RAB6B, TP53INP2, KRT23, PDE2A, IQCN, TXNDC17, CIDEB, H2BC12, JAK3, SCARF1, KAZN, CSF1, MPZL1, SIGLEC5, S100A11, SHROOM4, LMO2, JDP2, MMP9, CA4, TTC7B, DYSF, UBC, RFX2, H2BC5, TMEM88, CLEC18A, RGL4, TXN, ADGRG3, LRTOMT, FOXO4, GALNT14, CARD19, ARHGAP6, IL18, ABCA2, RNASE2, RNF10, RAB32, RNF175, IER3, TMEM119, MAOB, ATG2A, SMPDL3A, H2BC8, PADI4, TP53I11, SLC39A1, CACNA1A, FSTL1, APOBR, ESAM, PANX2, ARMC12, H2BC15, RAB36, MPO, CDKN2D, NARF, MAP1LC3B2, CBX4, USB1, ZYX, USP35, CDKN2C, DAB2, IFI30, MAGIX, SLC12A9, AQP1, SPTA1, BNIPL, SCRG1, RHOBTB1, RSPH9, KLHDC8B, LTBP2, MLLT1, AKAP19, PLP2, HSPA1A, SEMA4A, CLDN9, MSRA, COL17A1, DNAH17, ADCY3, LY6G6C, EHD3, H4C14, MS4A6A, HLA-C, PCSK6, RAPGEFL1, H1-0, PLGRKT, HSBP1, LYSMD1, NDUFB1, GPRIN1, C5AR1, SPACDR, BCORL1, CEBPB, DBN1, ABTB1, RNF122, CMTM2, RBP7, TBC1D2, RILPL1, DDIT3, CHPT1, NLRP6, FAXDC2, PGS1, FAM174B, MTURN, GCM1, PLK3, H2AZ1, NLRX1, CD63, FADD, RHD
Column: Table_1.xlsx-Sheet1-yellow

Paper: PMC9670818 (part 3 of 6)
